Paper: PMC10274772 (part 1 of 5)
Source: Rummagene, which extracts columns of genes from supplementary tables. Genes are given as human symbols even where the study used another organism, and not in the table's order.

Column: media-2.xlsx-TFAP2A_motif_in_promoters-TFAP2A_target_genes_with_TFAP2A_motif_in_their_promoter_region_n_64
Caption: H3K27ac signals gave rise to four clusters consisting of 4,604 enhancers (Fig. 2c and **Supplementary Data 2**)
Genes (60): ABCA12 B4GALNT3 BRI3BP CALB2 CLMP CNTN1 CRABP2 CRISPLD2 CXCR1 CYP1A1 CYP4F22 DSC1 DSG1 EPN3 FERMT1 GOLGA7B GSDMA HAS3 HR HRNR IGFL1 IVL KIRREL1 KRT16 KRT6C KRTDAP LRP8 LYPD3 MMRN2 MPHOSPH6 MYO5A NIPAL4 NOTCH3 NQO1 PAICS PGD PKP1 PLA2G3 PLA2G4D PRR9 PTPRZ1 QPCT RNF222 RPL35A RRAD S100A8 S100A9 SACK1B SACK1C SACK1G SPRR1A SPRR1B SPRR2D SPRR4 SPRY4 TGM1 TP53I11 TUBB2A XDH ZNF750

Column: media-2.xlsx-TFAP2A_motif_in_enhancers-TFAP2A_target_genes_with_TFAP2A_motif_in_their_enhancer_region_n_99; media-6.xlsx-gene_list_of_cluster4-hgnc_combined; media-6.xlsx-gene_list_of_cluster4-gene
Caption: H3K27ac signals gave rise to four clusters consisting of 4,604 enhancers (Fig. 2c and **Supplementary Data 2**)
Genes (94): ABCA12 ACLY ALDH3B2 ATP2B4 B4GALNT3 BRI3BP CALB2 CDH16 CEMIP2 CLMP CNTN1 CRABP2 CRISPLD2 CSTA CXCR1 CYB5A CYP1A1 CYP27B1 CYP4F22 DHRS9 DSC1 DSG1 DUOX1 EPN3 FERMT1 FEZ1 FGFBP1 FLG GALNT6 GJB2 GJB6 GOLGA7B GSDMA HAS3 HR HRNR IGFL1 IGFL2 IL1R2 IVL KIRREL1 KRT1 KRT16 KRT6C KRT75 KRTDAP LAD1 LRP8 LYPD3 LYPD5 MAPRE2 MMP1 MMP3 MMRN2 MPHOSPH6 MYO5A NDEL1 NIPAL4 NOTCH3 NQO1 PAICS PGD PI3 PKP1 PLA2G3 PLA2G4D PLA2G4E PLA2G4F PLAU PRR9 PTPRZ1 QPCT RNF222 RPL35A RRAD S100A8 S100A9 SACK1B SACK1C SACK1G SBSN SIPA1L2 SLC28A3 SPRR1A SPRR1B SPRR2D SPRR4 SPRY4 TGM1 TP53I11 TRPV3 TUBB2A XDH ZNF750

Column: media-5.xlsx-nearby_genes_of_C1_enhancers-Supplementary_table_S2B_Genes_nearby_C1_enhancers
Caption: their promoter regions while all 99 genes have TFAP2A motif at their enhancer regions (**Supplementary Data 5**)
Genes (153): AASDHPPT ABCC5 ADAM15 AFF1 AKAP11 AMFR ANKRD13B ANKRD20A1 ARFGEF2 ARHGEF3 ARL4A ATG14 BCL9L BDKRB2 BIRC3 BRI3BP C1QTNF6 CAMK1G CAPN10 CASZ1 CCDC66 CDC27 CDK17 CEP97 CHD8 CHEK2 CHRNB1 CLDN15 CLTB COPS5 CTSO CYP7A1 CYRIB DNAJB4 EDEM3 ELOVL6 EMX2 EN1 ERN1 ETS1 EXOSC1 EXTL3 FLNB FOXO1 FOXO3 FXYD5 GDI1 GJB3 GLI1 GLUD1 GOLPH3 GPR84 GSE1 H2AC14 HCN3 HOXA1 HSPA13 IL17RE IMPDH1 INO80C ITPK1 ITPR3 JAG1 KANSL1 KCNC4 KCNS1 KIF16B KYAT1 LAMB2 LDLRAD3 LRRC8A LURAP1 LYPD6 MAGI3 MFSD12 MFSD2A MICA MICAL1 MLLT11 MMP28 MRPL33 MTSS1 NCOA7 NDE1 NFATC3 OAZ2 OGFRL1 P3H2 PAFAH2 PCGF2 PDE4DIP PDLIM4 PI4K2A PIAS1 PITPNA PLXNA2 PRDM11 PRDX2 PRKACA PTPA PTPN1 RAB8B RASD2 RASSF6 RFC3 RHEB RUSC1 SAMTOR SAP30 SAP30L SCARA3 SEMA3F SEMA6D SETD2 SFRP1 SIX4 SLC12A6 SLC22A2 SLC25A51 SLC30A2 SLC35F3 SLC47A1 SLC4A11 SLC7A8 SNCA SQLE SSBP3 SYN3 SYNC SYT15 TBC1D2B TCEA2 TESK1 TEX261 TFEB THSD1 TMX1 TNNT2 TOR1B TRERF1 TULP1 UBE2L6 UBXN7 VEGFA XPO7 XPR1 ZBED5 ZBTB16 ZBTB7B ZFP36L1 ZMYND8 ZNF319 ZNF865

Column: media-5.xlsx-nearby_genes_of_C2_enhancers-Supplementary_table_S2D_Genes_nearby_C2_enhancers
Caption: their promoter regions while all 99 genes have TFAP2A motif at their enhancer regions (**Supplementary Data 5**)
Genes (391): ABCA12 ABCC4 ABI1 ACSL1 ACTL7B ACVR1C ACYP2 ADCY9 ADGRA3 ADGRF1 ADORA2B ADSS2 AEBP2 AFDN AGO2 AHR ALDH1A3 AMMECR1 ANKRD11 ANKRD40 AOPEP APCDD1 ARHGEF10 ARHGEF16 ARRDC4 ARTN ASAP2 ASB7 ATF6B ATL2 ATP2A2 ATP9A ATXN1 AUH BAIAP2 BCAR3 BCAS1 BMP2 BOD1L1 BROX C1orf116 CAPN15 CARM1 CCNL1 CD2 CD46 CD7 CD83 CD9 CD93 CDC42EP1 CDC42EP2 CDCA4 CEMIP2 CENPT CFAP251 CHMP1B CHMP6 CLDN14 CLK3 CLMN CNIH1 COA8 COL18A1 CORO1C CPN2 CREG2 CROCC CRYAA CTNNA1 CUX1 CXADR CYB561A3 CYB5R2 CYP1A1 CYP1A2 CYP1B1 CYP2E1 CYTH1 DAPP1 DCTD DCTN6 DDB2 DDR1 DLG1 DLX2 DOCK1 DUSP14 DUSP22 DUSP8 DYRK1A DYRK2 DYSF EGFL7 EGFLAM EGFR EGR3 EMC7 EML1 EOMES ERG ERLN ETAA1 ETS2 ETV6 EVA1C EXPH5 EXT1 EZR F2RL1 FAM50B FARS2 FBXW7 FCGR3A FCHO2 FGFRL1 FGR FOSB FOXQ1 FRMD4A FSCN1 FUBP3 FZD10 G6PC3 GAS1 GCH1 GIT1 GMPR GOLM1 GPATCH2L GSE1 GTF2IRD2B HACE1 HAS3 HDAC4 HECW2 HIC1 HINT3 HIPK2 HIVEP1 HLA-G HLCS HMGA2 HRH4 HRNR HS3ST1 HSD17B2 IDI1 IER2 IER3 IFI6 IGFBP3 IL1B IL1RN IL22RA2 IL6 IMPA2 INHBA INO80D IRF2BPL IRX1 ITCH ITGB1 ITM2B JAM3 JARID2 KCNE4 KCNIP1 KCTD1 KDM4A KIF13A KIRREL3 KLF5 KNOP1 KRT14 KRT17 KRT31 KSR1 KYAT3 LAMA3 LAPTM4B LGALSL LIPG LPCAT2 LRATD2 LRMDA LRRC8B LY86 MAEA MAP3K8 MAP7D1 MAPK10 MBL2 MBOAT2 MBP MCTP2 MEF2A METAP1D METTL22 MLC1 MLLT10 MOB2 MPHOSPH6 MRM1 MYH9 MYL12B MYL5 MYO16 MYO5B MYOF MYPN NABP1 NBPF1 NCF1 NDRG1 NEDD4L NFRKB NOL10 NOL11 NOS1 NPEPPS NPHP4 NR3C1 NR3C2 NR5A1 NRAS NRIP1 NRP1 NSG2 NSUN5 ODC1 OGA OLFM2 ONECUT1 OSMR OVOL1 P2RX3 PALMD PBOV1 PCBP3 PCGF3 PCSK1 PDGFA PDHB PER2 PEX10 PGPEP1L PHOSPHO2 PIGG PIK3R1 PILRB PIN1 PIRT PKD1 PLB1 PLD6 PLEKHA1 PLEKHM3 PLS3 PPIAL4A PPIF PPP1R15A PRKCQ PRMT8 PSD3 PTGER4 PTHLH PTPRC PTPRF PTPRM QPCT RAB12 RAB3C RAB40AL RAF1 RALGDS RAPGEF1 RAPGEF4 RBM43 RFC3 RGPD5 RGS20 RIPK4 RNF128 RNF152 RNF19B RNH1 ROCK2 RPTOR RRAGC RREB1 RRN3 RYBP SARAF SEMA3A SERP2 SERPINB2 SERTAD2 SESN3 SFSWAP SGCA SH3BP4 SH3D19 SH3PXD2A SH3RF1 SHISA7 SIK1 SLC12A2 SLC15A1 SLC20A1 SLC22A5 SLC38A10 SLC39A11 SLC4A3 SLC5A12 SLC7A5 SMAD3 SMAD6 SMCO4 SMS SMYD3 SNRPA1 SNX9 SOX9 SP3 SPATA32 SPIN1 SPO11 SPOCK1 SPRED2 SPRY1 SPTLC3 SQOR ST7 STARD13 STC2 STK24 STON2 STT3B SUN1 SUPT3H SUSD1 SYK TECR TGFA THBS1 THEM4 THUMPD3 TIGD1 TIPARP TLCD5 TMEM255B TMEM40 TMEM45B TNFSF15 TNS4 TPCN1 TRAF3IP2 TRAK1 TRAPPC11 TRIB1 TRIB2 TSKU TSPYL6 TUFT1 TWIST2 TXN2 UBE2U UBE2V2 UGT1A6 UMODL1 UNC79 VANGL1 VWA2 WASF2 WDR11 WEE1 WLS WNT7B WWC1 XKR8 ZBED11 ZBED2 ZBTB21 ZMIZ1 ZNF223 ZNF283 ZNF395 ZNF706 ZNF778 ZNRF2

Column: media-5.xlsx-nearby_genes_of_C3_enhancers-Supplementary_table_S2G_Genes_nearby_C3_enhancers
Caption: their promoter regions while all 99 genes have TFAP2A motif at their enhancer regions (**Supplementary Data 5**)
Genes (1167): AARS1 AASDHPPT ABCA1 ABCG1 ABCG2 ABHD5 ABI1 ABI3BP ACKR3 ACOT2 ACSL3 ACTR3 ACTR6 ACVR1C ADAMTSL1 ADGRA2 ADGRF1 ADGRL3 ADGRV1 ADIPOQ ADIRF ADK ADRA1A AGA AGK AGPAT4 AGPS AGR3 AHCYL1 AHR AIFM3 AIMP2 AK2 AKAP13 AKR1B10 AKR1C1 AKR1C2 AKR1E2 ALDH1L2 ALDOB ALKBH3 ALOX12 AMIGO2 AMZ1 ANAPC1 ANKHD1 ANKRD28 ANKRD36C ANLN ANO10 ANTXR2 ANXA1 ANXA3 ANXA4 AOAH AOPEP AP2A2 AP4E1 APCDD1 APOOL APP APPL2 AQP7 AREG ARFGEF1 ARHGAP10 ARHGAP18 ARHGAP26 ARHGAP35 ARHGEF2 ARHGEF26 ARHGEF3 ARID5B ARL15 ARL4A ARL4D ARL6IP5 ARMS2 ARRDC3 ARSD ASAP1 ASCL2 ASF1A ASNS ASPN ASS1 ASTN2 ASXL2 ATF1 ATF3 ATG14 ATIC ATP10B ATP1A2 ATP5IF1 ATP6V1G3 ATXN1 AUH AVPI1 AZI2 B3GALT2 B4GALNT4 B4GALT1 B4GALT7 BAIAP2 BAMBI BANK1 BARD1 BBC3 BBIP1 BCDIN3D BCKDHB BCL11A BCL2L11 BCL2L13 BCL6 BDNF BHLHE40 BICRA BIRC3 BLID BLTP3A BMAL1 BMF BMP5 BMP7 BMPER BMPR1B BNIP1 BOD1 BOD1L1 BPGM BRCC3 BRD4 BRD9 BRWD1 BTG1 BUD13 C10orf95 C1D C1GALT1 C1orf159 C3orf52 C6orf62 CACYBP CADM1 CALCRL CALML3 CALML5 CALML6 CAMK1 CAMK2D CAMKK1 CAPG CAPN12 CARM1 CASD1 CASK CASQ2 CAST CASZ1 CAVIN2 CBLB CBS CCBE1 CCDC3 CCDC88C CCDC90B CCNL1 CCNY CCR1 CCRL2 CCT2 CD164 CD180 CD200R1L CD248 CD28 CD47 CD55 CD58 CD9 CD93 CDC42SE2 CDC50B CDC5L CDCA7 CDH13 CDH17 CDH18 CDHR3 CDK13 CDK5RAP2 CDK6 CDKAL1 CDKN2B CEBPG CENPT CEP120 CEP44 CEP68 CEP70 CFAP418 CGAS CHAC1 CHAC2 CHD1L CHD9 CHMP3 CHMP4C CHMP6 CHRNA9 CHST3 CHSY1 CHSY3 CIITA CITED2 CLCN5 CLDN23 CLIC6 CLINT1 CLIP1 CLSTN2 CLXN CNTRL COBLL1 COL17A1 COL18A1 COL4A1 COL4A6 COL5A2 COL6A1 COL7A1 COP1 COPB1 COPS8 CORO1C CORO6 COX7A2L CPE CPEB3 CPLANE2 CPN2 CPSF4 CRADD CREB1 CRIP1 CROCC CRYAA CSNK2A1 CSPG4 CSRNP1 CSRNP2 CTBP2 CTBS CTDSPL2 CTIF CTNNA1 CTNNA3 CTNNAL1 CTSC CTSO CTTNBP2NL CUBN CWC22 CXCL3 CXCR1 CXXC5 CYB5R2 CYP26B1 CYP3A7 CYP7A1 CYRIA CYRIB DAB2 DAOA DARS1 DBN1 DBX1 DCAF5 DCLK1 DCLK3 DCP2 DCT DDIT3 DDX10 DEK DEPDC1B DHFR2 DHTKD1 DHX15 DIAPH2 DIPK2A DIRAS2 DIXDC1 DLG1 DLG5 DLGAP1 DLL1 DLX2 DLX6 DNAJA2 DNAJB12 DNAJC5B DNAJC6 DNMT3A DOCK1 DOCK10 DPM2 DPP4 DPYSL2 DST DSTYK DTD1 DTHD1 DUSP14 DUSP2 DYNLT1 DZIP1L E2F7 ECHDC1 EDARADD EDN2 EEPD1 EFCAB11 EFEMP1 EFHD1 EFNB1 EGFR EGR3 EIF4E3 EIF4EBP1 ELAVL2 ELF2 ELP3 EMILIN3 ENOX1 ENSA EPAS1 EPHA4 EPHA6 EPRS1 ERAP1 ERFE ERG ERMARD ERN1 ESD ESYT2 ETS2 ETV3 ETV5 EVA1C EXT1 FABP7 FAM110C FAM162A FAM241A FAM3C FAM3D FAM53B FAM76B FANCC FANCE FAT4 FBLN1 FBXO15 FBXO25 FBXW7 FGF12 FGFR2 FGFR3 FGGY FGL2 FILIP1L FKBP5 FKBP9 FLOT2 FLRT2 FLRT3 FMO1 FNBP1L FNDC3B FNTB FOS FOSL2 FOXJ2 FOXO3 FOXP1 FOXP2 FRMD4B FRS2 FSCN1 FST FTH1 FTO FUBP1 FZD1 FZD10 G6PC3 GADL1 GALNT7 GAP43 GAPVD1 GAS6 GCG GCLC GDF15 GDPD2 GEM GFPT1 GGA2 GLI2 GLI3 GLRX5 GLS GLUD1 GMPR GNG12 GNLY GOLPH3 GOT1 GPR132 GPR149 GPR39 GPT2 GPX8 GRHL2 GRHL3 GRIP1 GSDME GSE1 GSK3B GSR GSS GSTCD GTF2A1 GTF2H5 GTPBP1 GTPBP2 GULP1 H1-10 H1-2 H1-3 H1-4 H2AC15 HACE1 HADHB HAS2 HEATR1 HEBP2 HECA HECW2 HEG1 HELZ HEPHL1 HERC3 HES1 HEY1 HGSNAT HIBADH HINT3 HIVEP1 HKDC1 HMCN1 HMGB2 HNRNPC HOPX HOXA1 HOXA2 HPRT1 HRH1 HSPA5 HSPB3 IARS1 IBTK ID1 ID2 IFI16 IFI44 IGF2BP3 IGF2R IGFBP3 IGFBP7 IGSF23 IKZF2 IL20RA IL24 IL33R INHBB INO80D INPP4B INSIG2 INTS7 IRAK1BP1 IRF1 IRF2BPL IRS1 IRS2 IRX1 IRX4 ISL1 ISM1 ITGA2 ITGA6 ITGB1 ITGB6 ITPKA ITPRIP IYD JADE1 JADE2 JAG1 JAG2 JAK1 JAM3 JARID2 JMY KANK1 KANSL3 KAT2B KATNAL1 KAZN KCNG1 KCNH7 KCNJ2 KCNK10 KCNMA1 KCNS1 KCNT2 KCTD1 KDM7A KIAA1217 KIAA1549 KIAA1586 KIF13B KIF20B KIF2A KIRREL3 KITLG KLF12 KLF13 KLF14 KLF9 KLHDC4 KLHL13 KLHL15 KLHL31 KMT2E KREMEN1 KYNU LAMA3 LAMB4 LAPTM4A LARP1B LARP6 LAX1 LCORL LDHB LDLRAD3 LEP LFNG LGALS8 LGALSL LGR4 LIPM LMNB1 LMO4 LMOD3 LONP2 LOXL2 LPAR3 LPP LRCH3 LRIG3 LRRC8B LRRC8D LRRN3 LSM3 LTA4H LTBP1 LUZP2 LYN LYPD6B LYRM1 LYST MACF1 MAGI3 MALL MAOA MAP3K2 MAP3K20 MAP3K4 MAP4 MAPK10 MAPRE1 MARVELD1 MAST4 MAT2B MAX MBD2 MBL2 MBNL1 MBNL2 MBOAT1 MBP MCF2L2 MDFIC MDM4 MED13L MED21 MET METTL15 METTL16 MGST2 MIDEAS MKKS MKNK2 MLIP MMP17 MMP7 MMUT MND1 MRPL13 MRPL33 MRPL44 MRPS10 MRPS16 MRPS27 MRPS30 MSC MSGN1 MSN MT2A MTHFD2 MTM1 MTR MTRR MTSS2 MTX2 MUC15 MUC8 MXD1 MXI1 MYL12B MYLIP MYLK4 MYT1L NAALADL2 NABP1 NAMPT NAP1L2 NBAS NBPF1 NBPF9 NCAPG2 NCEH1 NCF2 NCK2 NCOA7 NCOR2 NDC80 NDRG1 NEDD4 NEDD4L NEFM NELL1 NEMF NEMP2 NEURL1B NFE2L1 NFE2L3 NFIA NFIB NHLH2 NHS NIBAN1 NID1 NME9 NNMT NNT NOD1 NOL10 NOMO2 NPHP4 NPIPA1 NPNT NPY4R NR1D2 NR3C1 NRCAM NRG1 NRP1 NRP2 NRSN2 NSMCE2 NTMT1 NUAK1 NUP88 OAT OPA1 OPHN1 OR10S1 OR11H4 OR13H1 OR5K1 OR5K2 OR6J1 OSBPL10 OSBPL6 OSBPL8 OSR1 OSR2 OTUD1 OTX1 OXSR1 P3H2 P4HA2 PADI4 PAICS PALMD PAPPA PARD3 PARVA PAWR PBDC1 PBOV1 PBRM1 PBX1 PCDH7 PCK2 PCMTD1 PCNP PCNX1 PCSK1 PDCD4 PDE11A PDE4D PDE4DIP PDGFC PDGFRB PDLIM5 PDP1 PDPN PER1 PER2 PER3 PEX2 PEX7 PFDN1 PFKFB3 PGAM4 PGAP1 PGF PHACTR4 PHF21B PHF3 PHGDH PHLDB1 PIAS1 PID1 PIGC PIK3C2G PIK3C3 PIK3CB PIK3R1 PINX1 PIP4K2A PITPNM3 PITRM1 PITX1 PKD1 PKD2 PKNOX1 PLAAT1 PLAC1 PLAC8 PLAGL2 PLB1 PLEC PLEKHA2 PLEKHF2 PLEKHG1 PLSCR1 PLXNA1 PLXNC1 PMP22 PNPT1 POF1B POGLUT3 POMZP3 POU3F1 PPFIBP1 PPM1E PPP1CB PPP1R14C PPP1R1C PPP1R3C PPP1R9A PPP2R3A PPP2R5E PPTC7 PRDM1 PRELID2 PRELID3A PREP PRG4 PRICKLE1 PRKCH PRKCQ PRL PRMT6 PRNP PRPS1 PRPS2 PRR15 PRSS12 PRSS23 PSAT1 PSIP1 PSMB1 PSMD7 PSMG1 PSPH PTCHD4 PTK7 PTMA PTPN13 PTPN14 PTPRC PTPRM PTPRO PTPRZ1 PTRH2 PTTG2 PXDC1 PXK PYCR1 QKI QNG1 RAB11FIP2 RAB27A RAB38 RAB3C RAB3GAP1 RAB6A RABGAP1 RAD51B RALGDS RAN RANBP3L RAP2B RAPGEF1 RAPGEF2 RAPH1 RASGEF1B RASGRP3 RASL11B RASSF9 RAVER2 RBBP7 RBBP8 RBCK1 RBM43 RBMS1 RBMS3 RBP1 RELN RFC1 RFESD RFPL4B RFX2 RFX3 RGS14 RGS2 RHOH RIOK2 RIOX2 RIPOR2 RND3 RNF180 RNF185 RNF187 RNF19A RNF217 RNF4 ROBO1 RPA3 RPS27A RPS6KA5 RRM2 RRN3 RTN3 RTN4 RUNX1 RUNX2 RWDD3 SACM1L SCARB1 SCHIP1 SCMH1 SCN8A SCN9A SEC16B SEL1L SELENOI SEMA3D SEMA6D SERPINE2 SFR1 SFSWAP SGIP1 SGMS2 SGO1 SH2B2 SH3BGRL SH3BP4 SH3PXD2B SH3RF2 SH3TC1 SHISAL2A SIAH1 SKP1 SLA SLAIN2 SLC1A3 SLC1A4 SLC1A5 SLC22A11 SLC22A3 SLC26A7 SLC29A3 SLC29A4 SLC38A11 SLC39A10 SLC39A14 SLC41A3 SLC43A1 SLC45A1 SLC47A2 SLC4A3 SLC6A15 SLC7A11 SLC7A5 SLC7A8 SLFN5 SLIT3 SMAD5 SMARCD2 SMIM24 SMURF2 SMYD2 SMYD3 SNAI2 SNAPC3 SNRK SNU13 SNX13 SOCS1 SOCS4 SORBS3 SOX12 SOX3 SOX6 SPACA1 SPATA31A5 SPATA4 SPATS2L SPEN SPIRE1 SPOCK1 SPOCK3 SPOPL SPRED2 SPRY2 SPRY4 SPTBN1 SRGAP1 SRP72 SRY SSR1 ST3GAL3 ST6GALNAC5 ST8SIA1 STAB2 STAC3 STAR STAT4 STC2 STEAP4 STIM1 STK10 STK17B STMN4 STON1-GTF2A1L STOX2 STRA8 SUCNR1 SUGCT SULT6B1 SUMO4 SUN1 SV2B SWAP70 SYBU SYNE1 SYPL1 SYT13 SYT14 TACC1 TACC2 TAF15 TAF1B TAF8 TAGAP TAGLN2 TARS1 TAS2R41 TBC1D16 TBC1D2B TBC1D31 TBC1D32 TBC1D4 TBC1D5 TBC1D9 TBL1X TBX3 TCEA1 TCF21 TCF4 TEF TEK TENM2 TEX22 TFAP2A TFAP2B TFAP2C TFCP2L1 TGIF1 TH THBS2 THUMPD3 TIGD1 TINAG TIPARP TJAP1 TJP2 TLE1 TLL1 TLN2 TM2D1 TM4SF1 TMBIM6 TMCC3 TMEM154 TMEM168 TMEM260 TMEM63B TMPO TMTC3 TNC TNFAIP8 TNFRSF19 TNFRSF21 TNS3 TOB1 TOMM20 TOX TOX2 TP63 TP73 TPD52 TPD52L1 TPGS2 TPRG1 TRABD2B TRAM2 TRERF1 TRIB1 TRIB3 TRIM27 TRIO TRPC1 TRPC6 TRPM7 TRPS1 TRUB2 TSC22D3 TSEN15 TSHZ1 TSNARE1 TSPYL6 TTC7A TTLL7 TUBE1 TULP1 TULP4 TWF1 TWF2 TXNDC12 TXNDC2 TYW5 UBE2B UBE2E1 UBE2H UBTD2 UNC50 UPB1 USP25 USP28 USP3 USP44 UST UTP25 UTRN VAV3 VEGFA VGLL3 VOPP1 VPS53 VPS8 VTI1A VWA2 WASF1 WDFY3 WDHD1 WDR1 WDR26 WDR41 WDR47 WDSUB1 WNT10A WNT7B XCL1 XK XPOT XPR1 XXYLT1 XYLT1 XYLT2 YTHDF3 YY1AP1 ZBED3 ZBTB14 ZBTB16 ZBTB38 ZC3H12C ZCCHC17 ZFAND3 ZFP36L2 ZFPM2 ZFR ZFYVE1 ZHX2 ZNF281 ZNF282 ZNF37A ZNF395 ZNF462 ZNF474 ZNF518B ZNF608 ZNF622 ZNF638 ZNF648 ZNF654 ZNRF2

Column: media-5.xlsx-nearby_genes_of_C4_enhancers-Supplementary_table_S2J_Genes_nearby_C4_enhancers
Caption: their promoter regions while all 99 genes have TFAP2A motif at their enhancer regions (**Supplementary Data 5**)
Genes (591): ABCA7 ABLIM1 ACKR2 ACTBL2 ACTL7B ACTN1 ACTR1A ADA2 ADAMTS5 ADAP2 ADGRA3 ADGRG1 ADGRG6 ADGRL2 AEBP2 AGO2 AKIRIN1 ALDH1A3 ALKBH6 ANHX ANKRD11 ANO8 ANXA2 ANXA3 ANXA8 ANXA8L1 AP1S3 AP3D1 APOBEC3A APOL1 APPL2 AREG ARFGEF2 ARHGAP17 ARHGAP23 ARHGAP27 ARHGEF10L ARL13A ARL6IP6 ASCC2 ATP10A ATP23 ATP4B ATP6V0A1 BASP1 BCL11B BDH1 BDKRB2 BICDL2 BID BIN2 BIVM-ERCC5 BMP2 BPIFC BRWD1 BSPRY BTG2 C19orf33 C1QTNF6 C1QTNF9 C5orf46 C5orf63 CAB39 CADM1 CALB2 CAMSAP3 CAPN12 CARD18 CASP10 CASP14 CASZ1 CBARP CBFB CCL28 CCN2 CD34 CD46 CD59 CD82 CD83 CDA CDC34 CDC42EP2 CDIP1 CEACAM1 CEBPB CEMIP CERS4 CES4A CFAP53 CHRNB1 CHRNB4 CITED4 CLASRP CLDN1 CLDN9 CLIC3 CLIP2 CLK3 CLXN CNTNAP3 COA1 COL1A1 COMP CORO6 CPEB4 CRABP2 CRISPLD2 CRNN CROCC2 CRYBA4 CST6 CTDP1 CTNNB1 CTNNBIP1 CTNS CTSC CXADR CYB5R2 CYP1A1 CYP1A2 CYP1B1 CYP4F12 CYP4F22 CYTH4 DAG1 DAGLB DAPK1 DDIT4L DDX47 DEDD2 DEFA6 DEFB1 DHCR7 DHX35 DIP2B DLX4 DMRT1 DNMT1 DOHH DRD2 DSCAM DSG1 DSP DTNB DUOX1 DUSP4 DUSP8 DYM DYRK1A EBF2 EDC3 EDDM3A EDN1 EFNA5 EHD4 EHF EIF4A3 EIF6 ELFN2 EML1 EMSY ENC1 ENKD1 EPC1 EPHX3 EPPK1 EPS15L1 EPS8L1 EPS8L3 ERAL1 ERCC1 ESS2 ETAA1 EXOC3 FAM194C FAM3D FBXO3 FBXO46 FDPS FDXR FGF1 FKBP1A FLG FLRT3 FLYWCH1 FOLR3 FOXN1 FRMD4A FZD7 GAA GABARAPL2 GADD45A GBP6 GFOD2 GJB4 GLOD4 GLTP GNA15 GNAT3 GNPNAT1 GOLGA5 GPBP1 GPR3 GPR84 GPSM1 GRK4 GSDMA GTF2IRD1 H2BC11 HAAO HAS3 HCAR2 HCAR3 HDAC4 HDAC5 HK2 HLA-A HLA-F HMCN1 HNRNPD HOMER2 HOMER3 HRH4 HRNR HSD17B7 HYI IDE IFNE IFNGR1 IFNLR1 IFT20 IGFBP6 IGFL1 IGFL2 IGHMBP2 IL18 IL1A IL1B IL26 IL38 INO80C IQSEC3 IRX3 ISG20L2 ITGA1 ITGB1BP1 ITGB5 JUP KAT6B KATNIP KCNE4 KCNK12 KCNS1 KCNS2 KCTD1 KDM4A KIF13A KLF4 KLHL25 KLK7 KMT2E KRR1 KRT1 KRT16 KRT17 KRT3 KRT39 KRT6C KRT84 KSR1 LAPTM4A LBH LCMT1 LCN2 LGALS9 LHFPL7 LIF LIMCH1 LLGL2 LRPAP1 LRRC1 LRRC37A3 LSM5 LY86 LYSMD4 MAL MAN2A1 MAP3K9 MAP4K5 MAP7D1 MAPK13 MAPK6 MAPK7 MAPKAPK3 MARF1 MCTP2 MEF2A METRNL MFAP5 MGLL MICAL1 MICAL3 MLLT10 MN1 MPV17L MRPL33 MRPL39 MRTFA MSRB3 MTFP1 MTHFD2L MVD MYB MYL9 MYO5B NADSYN1 NALF2 NAV3 NBPF3 NCF4 NDEL1 NDUFS7 NECTIN1 NECTIN4 NF2 NFAT5 NFKBID NGF NIBAN2 NIT1 NLRP1 NLRX1 NMRAL1 NPDC1 NPY4R NRIP1 NTAN1 NWD1 OGDH OLFM2 PAF1 PAK6 PALD1 PALM3 PAPPA PAQR4 PAQR6 PARN PBK PCARE PCGF2 PCSK6 PDE2A PDE8A PDGFRA PEPD PFN4 PGAP2 PGLYRP1 PGLYRP4 PHB1 PHEX PHLDA1 PHLDA3 PHLDB3 PI3 PITPNC1 PKMYT1 PLA2G4D PLA2G4E PLA2G7 PLEKHD1 PLEKHF1 PLEKHG3 PLEKHG4B PLEKHG5 PLEKHG7 PLEKHM1 PLK2 PLPPR2 PLXDC2 PMEPA1 PNKP PNLIPRP3 PNMT POLR2A POLR3F POMC POU2F3 PPIAL4A PPM1F PPP2R3C PPP2R5B PRELID3B PRF1 PRG3 PRICKLE2 PRKAB2 PRKACA PRKAG2 PRKG2 PRNP PRSS3 PSG1 PSG2 PSG3 PSG4 PSG6 PSG8 PSMD6 PTDSS2 PTPA PTPRM PTPRU PXN RAF1 RALGPS1 RARS1 RASA1 RCBTB2 RDH12 REEP3 REPS1 RHBDF2 RHBDL2 RHOD RIPK2 RNF103 RNF11 RNF215 RNF222 RORA RPAP1 RPTN RRAGC RRP1 RTN2 RUNDC3A RUSC1 S100A7 SACS SAMM50 SARAF SBK1 SBSN SCN2B SEC14L1 SEC14L2 SELENOP SENP3 SERHL2 SERINC2 SERINC4 SERTAD2 SETBP1 SH3BP2 SH3PXD2A SH3RF3 SHF SHROOM3 SIPA1L2 SIX2 SLC16A1 SLC16A3 SLC25A31 SLC25A37 SLC25A51 SLC35H1 SLC4A11 SLC5A10 SLX4 SMAD3 SMG5 SMIM29 SMTN SMURF2 SMYD2 SNX4 SORCS2 SOX9 SPHK1 SPINK5 SPIRE2 SPRR1B SPRR3 SPRR4 SPRY4 SPTLC3 SPTSSA SQLE SRPK1 SRSF5 SSH1 STARD10 STC2 STK25 STOX1 STX4 STXBP5 SULT2B1 SUPT5H SUSD1 SYF2 SYN3 SYT12 TADA2B TAS2R14 TBC1D10A TBC1D17 TBL1XR1 TCEA2 TCF20 TCF4 TCN2 TGFBR2 THBS1 THOP1 TIGAR TIMCC TLCD5 TLE2 TLN1 TMEM107 TMEM108 TMEM178A TMEM200A TMEM215 TMEM217 TMEM38B TMEM40 TMEM45A TMEM51 TMEM65 TMEM86A TMEM95 TNFRSF18 TNFSF12 TNFSF13 TNS4 TOP1 TOR1B TOX TP53INP1 TPCN2 TPD52L2 TRIM33 TSC22D2 TUFT1 TWIST2 TXNIP TXNL1 UBAP1 UBE2E3 UBL5 UEVLD UGCG UGDH UGT1A5 UPK3BL1 UQCR10 USH1G USP10 USP40 UVSSA VRK1 VSIR WASF2 WDR11 WNK1 WNT5A WSCD1 WWC1 XPO7 XYLT1 ZBTB7C ZFP36L1 ZNF226 ZNF37A ZNF385B ZNF426 ZNF490 ZNF550 ZNF564 ZNF582 ZNF628 ZNF724 ZNF783 ZNFX1 ZSCAN22 ZSCAN5A

Column: nihpp-2023.06.07.544032v1.pdf-6-Gene
Genes (8): AHR AKR1B10 CYP1A1 CYP1A2 CYP1B1 KRT2 TFAP2A TGM3

Column: media-6.xlsx-TCDD-siCtrl_vs_TCDD-siTFAP2A-Unnamed_0; media-6.xlsx-TCDD-siCtrl_vs_TCDD-siTFAP2A-Unnamed_1
Caption: by PCR and analyzed by sanger sequencing to assure no off-target mutations occurred. See **Supplementary Data 6**
Genes (414): A4GALT ABCA12 ABCC3 ABL2 ABLIM2 ACLY ADAM15 ADAMTS1 ADAMTS14 ADAMTSL4 ADGRF1 ADGRG6 AFF1 ALCAM ALDH1B1 ALDH3B2 ANXA11 ANXA2 ARHGAP21 ARHGAP29 ARHGEF4 ARMCX3 ASS1 ATG9B ATP2B4 AVPI1 AZGP1 B4GALNT3 B4GALT5 BAIAP2 BCL2L1 BCL9L BICD2 BIRC3 BMAL2 BRI3BP BTG2 C1QTNF6 C1orf116 CA12 CA2 CALB2 CALHM5 CAMK2N1 CASP14 CCDC69 CCDC80 CCN1 CCNA1 CCND1 CCND2 CCNG2 CD86 CDC37L1 CDH16 CDR2L CEACAM1 CELSR2 CEMIP2 CEP250 CFL2 CGN CHAC1 CHRNB1 CITED2 CKMT1B CLDN1 CLDN4 CLDN7 CLEC2B CLIP4 CLMN CLMP CLOCK CMTM4 CNFN CNTN1 COL18A1 COL4A1 COL5A1 COXFA4L2 CPNE7 CRABP2 CRCT1 CRISPLD2 CSTA CTSC CTSH CXCL14 CXCL16 CXCR1 CXCR2 CYB5A CYP1A1 CYP27B1 CYP4F22 CYRIA DCBLD1 DCBLD2 DDAH1 DHRS9 DKK1 DLG1 DLX3 DSC1 DSCAM DSG1 DSG2 DTX3L DUOX1 DUOXA1 EEF1A2 EGFR EIF4EBP2 ELF3 ELK3 EMP1 EPB41L1 EPN3 ERRFI1 F3 FADS2 FAM3C FBLIM1 FERMT1 FEZ1 FGFBP1 FHL1 FLG FOSB FOXN1 FOXO3 FST G6PD GADD45B GALNT5 GALNT6 GJB2 GJB4 GJB6 GOLGA7B GPNMB GPRC5A GPX1 GRAMD2A GSDMA GSR HACD2 HAS3 HERC3 HES2 HLA-A HLA-G HMGA2 HOPX HR HRNR HS3ST1 HSPA6 HSPB8 HSPG2 HTRA1 IDI1 IGFBP3 IGFL1 IGFL2 IGFN1 IL18 IL1R2 IL1RN IMPA2 INPP4B INSIG1 ITGA5 ITGA6 ITGB8 ITSN1 IVL IVNS1ABP KCTD11 KCTD12 KIRREL1 KPRP KRT1 KRT10 KRT13 KRT16 KRT19 KRT23 KRT27 KRT31 KRT34 KRT6C KRT75 KRT77 KRT8 KRTDAP LAD1 LAMC2 LCE1A LCE1B LCE1C LCE1F LCE6A LEPROT LGI2 LHFPL2 LMO7 LRATD2 LRP11 LRP8 LTBP2 LYPD3 LYPD5 MACC1 MAFB MAL MAOA MAP2 MAPRE2 MET MFAP5 MFSD2A MMP1 MMP3 MMP9 MMRN2 MNMIP1 MPHOSPH6 MPRIP MTMR1 MTSS1 MTUS1 MUC1 MUCL1 MYH14 MYO1B MYO5A NACC2 NALF2 NCEH1 NDEL1 NDFIP2 NDRG1 NFE2L1 NIBAN2 NIPAL3 NIPAL4 NKPD1 NLRP10 NOTCH3 NPM3 NQO1 NR1D1 NR1D2 NR2F2 NT5E ODC1 OSBP2 P2RY1 P3H2 PAICS PALD1 PALS1 PAQR4 PARP4 PDE4DIP PDZD2 PELI1 PGAP6 PGD PGPEP1 PHACTR3 PI3 PITX1 PKD1L2 PKP1 PLA2G3 PLA2G4D PLA2G4E PLA2G4F PLAU PLAUR PLCD1 PLD5 PLEKHA3 PLEKHA7 PLEKHG3 PLLP PLOD2 PRODH PRR9 PSD3 PTPN14 PTPRK PTPRZ1 PYCARD PYGB QPCT RAB11FIP1 RAB27B RACK1 RASSF8 RHOC RNASE7 RNF145 RNF222 RORA RPL10 RPL10A RPL12 RPL13A RPL23 RPL27A RPL3 RPL31 RPL35A RPL37A RPL39 RPL4 RPL7A RPS12 RPS14 RPS18 RPS20 RPS23 RPS3A RPS6KA1 RRAD RRAS RSAD2 RTN4 S100A7 S100A8 S100A9 S100P SACK1B SACK1C SACK1G SAV1 SBSN SCCPDH SCEL SDC4 SEPTIN10 SERPINB1 SERPINE1 SERPINE2 SERTAD3 SGK1 SGPP2 SH2D2A SHLD2 SIPA1L2 SLC17A5 SLC20A2 SLC25A4 SLC28A3 SLC44A2 SLCO2A1 SLURP1 SMARCD1 SPINT1 SPRR1A SPRR1B SPRR2B SPRR2D SPRR2G SPRR4 SPRY2 SPRY4 SPTB SPTBN1 SRD5A1 SULF2 SVIL TAPBP TBC1D8 TCHH TENM2 TFAP2A TFAP2C TFPI2 TGFBI TGFBR2 TGM1 THBS2 TIMP3 TJP2 TM4SF1 TM9SF3 TMC4 TMSB4X TNIP1 TOB1 TP53I11 TP53INP2 TRPV3 TSC22D2 TUBB2A UAP1 USP53 VGLL3 VIPR1 VOPP1 WASF3 WDR6 XDH XPC YOD1 ZNF365 ZNF662 ZNF750 ZPLD1

Column: media-4.xlsx-TFs_in_each_cluster-ensembl
Caption: analysis, and detected 435 genes that were differentially expressed between TCDD-treated siCtrl and siTFAP2A (**Supplementary Data 4**)
Genes (556): ADNP ADNP2 AEBP2 AHR ASCL2 ATF1 ATF2 ATF3 ATF4 ATF6 BACH1 BARX2 BBX BCL6 BHLHE40 BHLHE41 BMAL1 BMAL2 BNC1 CARF CARHSP1 CBFB CDC5L CEBPB CEBPD CEBPG CENPB CERS3 CERS4 CERS5 CERS6 CIC CLOCK CREB1 CREB3L2 CREB5 CREBL2 CREBRF CREBZF CSRNP1 CSRNP2 CTCF CTNNB1 CTNND1 DBP DDIT3 DEAF1 DLX2 DMRTA1 DMTF1 E2F1 E2F2 E2F3 E2F4 E2F7 E2F8 EGR1 EHF ELF2 ELF4 ELK1 ELK3 ENO1 ERF ESRRA ETS1 ETS2 ETV1 ETV3 ETV4 ETV6 FOS FOSB FOSL1 FOSL2 FOXK1 FOXK2 FOXM1 FOXN2 FOXN3 FOXO1 FOXO3 FOXP1 FOXP2 FOXP4 FOXQ1 FUBP1 GABPA GABPB1 GATAD1 GATAD2A GLI3 GMEB1 GMEB2 GPBP1L1 GRHL1 GRHL3 GZF1 HBP1 HDX HES1 HES2 HES4 HES5 HES6 HES7 HIF1A HINFP HIVEP2 HMBOX1 HMG20B HMGA1 HMGA2 HMGB1 HMGB2 HMGXB3 HMGXB4 HOPX HOXA1 HOXA5 HOXA9 HOXB2 HOXC11 HSF2 ID1 ID2 ID3 ID4 IKZF2 IRF1 IRF2 IRF7 IRX1 IRX2 IRX4 IRX5 JAZF1 JDP2 JUN JUNB JUND KLF10 KLF11 KLF12 KLF13 KLF3 KLF4 KLF5 KLF6 KLF7 KLF8 KLF9 KRABD1 KRABD4 KRABD5 LMO4 MAF MAFB MAFF MAFG MAZ MEF2A MEF2D MEIS2 MIER1 MIER3 MITF MNT MSC MTERF1 MTERF3 MTF1 MXD1 MXD4 MXI1 MYBL1 MYBL2 MYC MYNN MZF1 NCOA1 NCOA2 NFATC3 NFE2L1 NFE2L2 NFE2L3 NFIA NFIB NFIC NFIL3 NFIX NFYA NFYB NFYC NHLH2 NKX3-1 NOTCH1 NPAT NR1D1 NR1D2 NR1H2 NR2F2 NSD2 NUFIP1 OVOL1 PBRM1 PBX3 PGBD1 PHTF2 PLAG1 PLAGL2 PMS1 POGK POU2F1 POU2F3 POU3F1 PPARA PPARD PRRX1 PURB RARA RARG RB1 RBAK RBL2 REL RELA RERE REST RFX2 RFX3 RFX5 RFXAP RLF RORA RUNX1 SATB1 SIX4 SIX5 SKI SKIL SLC2A4RG SMAD3 SMAD5 SMARCE1 SOX12 SOX15 SOX4 SOX6 SOX9 SP100 SP110 SP140L SP4 SP6 SREBF1 SREBF2 SRF SSRP1 STAT1 STAT2 STAT4 STAT5B STAT6 TAF1 TARDBP TBX3 TCF12 TCF3 TCF4 TEAD1 TEAD2 TEF TFAM TFAP2A TFAP2C TFCP2 TFCP2L1 TFDP1 TGIF1 THAP1 THRA TP53 TP63 TRPS1 TSC22D1 TSC22D2 TSC22D3 TSC22D4 TSHZ2 TSHZ3 TSNAX USF1 VDR VEZF1 WDHD1 WIZ XBP1 YBX1 YBX3 YY1 ZBED2 ZBED4 ZBED6 ZBTB1 ZBTB10 ZBTB11 ZBTB14 ZBTB16 ZBTB17 ZBTB18 ZBTB2 ZBTB21 ZBTB24 ZBTB25 ZBTB3 ZBTB34 ZBTB35 ZBTB4 ZBTB41 ZBTB43 ZBTB44 ZBTB47 ZBTB5 ZBTB6 ZBTB7A ZBTB7B ZBTB7C ZBTB8A ZEB1 ZFHX3 ZFP1 ZFP14 ZFP28 ZFP30 ZFP64 ZFP90 ZFP91 ZHX1 ZKSCAN1 ZKSCAN2 ZKSCAN3 ZKSCAN5 ZKSCAN7 ZKSCAN8 ZNF106 ZNF107 ZNF112 ZNF12 ZNF121 ZNF133 ZNF134 ZNF136 ZNF140 ZNF142 ZNF143 ZNF146 ZNF148 ZNF160 ZNF165 ZNF180 ZNF181 ZNF184 ZNF189 ZNF195 ZNF197 ZNF200 ZNF207 ZNF213 ZNF214 ZNF215 ZNF217 ZNF219 ZNF222 ZNF225 ZNF226 ZNF234 ZNF24 ZNF248 ZNF25 ZNF250 ZNF254 ZNF257 ZNF260 ZNF263 ZNF264 ZNF267 ZNF268 ZNF273 ZNF277 ZNF28 ZNF280D ZNF281 ZNF282 ZNF292 ZNF302 ZNF317 ZNF32 ZNF320 ZNF329 ZNF331 ZNF33A ZNF33B ZNF347 ZNF35 ZNF354A ZNF354B ZNF367 ZNF37A ZNF383 ZNF384 ZNF391 ZNF395 ZNF397 ZNF407 ZNF417 ZNF418 ZNF419 ZNF420 ZNF425 ZNF429 ZNF431 ZNF436 ZNF44 ZNF441 ZNF442 ZNF445 ZNF451 ZNF460 ZNF468 ZNF470 ZNF473 ZNF48 ZNF480 ZNF483 ZNF484 ZNF485 ZNF492 ZNF493 ZNF496 ZNF501 ZNF502 ZNF506 ZNF507 ZNF510 ZNF511 ZNF514 ZNF516 ZNF517 ZNF524 ZNF528 ZNF529 ZNF530 ZNF532 ZNF543 ZNF544 ZNF550 ZNF551 ZNF555 ZNF559 ZNF561 ZNF562 ZNF563 ZNF566 ZNF567 ZNF568 ZNF569 ZNF570 ZNF572 ZNF574 ZNF581 ZNF586 ZNF587B ZNF589 ZNF594 ZNF598 ZNF605 ZNF606 ZNF607 ZNF608 ZNF609 ZNF614 ZNF616 ZNF621 ZNF623 ZNF624 ZNF627 ZNF644 ZNF649 ZNF652 ZNF654 ZNF655 ZNF66 ZNF662 ZNF664 ZNF665 ZNF667 ZNF671 ZNF672 ZNF674 ZNF675 ZNF678 ZNF680 ZNF681 ZNF684 ZNF687 ZNF691 ZNF692 ZNF695 ZNF699 ZNF704 ZNF708 ZNF710 ZNF714 ZNF717 ZNF724 ZNF740 ZNF750 ZNF765 ZNF766 ZNF768 ZNF770 ZNF773 ZNF776 ZNF780A ZNF780B ZNF782 ZNF786 ZNF787 ZNF790 ZNF793 ZNF800 ZNF808 ZNF813 ZNF814 ZNF816 ZNF83 ZNF841 ZNF844 ZNF845 ZNF846 ZNF860 ZNF875 ZNF879 ZNF91 ZNF92 ZNF93 ZSCAN12 ZSCAN18 ZSCAN25 ZSCAN29 ZSCAN30 ZSCAN31 ZSCAN9 ZUP1 ZXDA

Column: media-4.xlsx-TFs_in_each_cluster-gene_Name
Caption: analysis, and detected 435 genes that were differentially expressed between TCDD-treated siCtrl and siTFAP2A (**Supplementary Data 4**)
Genes (558): ADNP ADNP2 AEBP2 AHR ASCL2 ATF1 ATF2 ATF3 ATF4 ATF6 BACH1 BARX2 BBX BCL6 BHLHE40 BHLHE41 BMAL1 BMAL2 BNC1 CARF CARHSP1 CBFB CDC5L CEBPB CEBPD CEBPG CENPB CERS3 CERS4 CERS5 CERS6 CIC CLOCK CREB1 CREB3L2 CREB5 CREBL2 CREBRF CREBZF CSRNP1 CSRNP2 CTCF CTNNB1 CTNND1 DBP DDIT3 DEAF1 DLX2 DMRTA1 DMTF1 E2F1 E2F2 E2F3 E2F4 E2F7 E2F8 EGR1 EHF ELF2 ELF4 ELK1 ELK3 ENO1 ERF ESRRA ETS1 ETS2 ETV1 ETV3 ETV4 ETV6 FOS FOSB FOSL1 FOSL2 FOXK1 FOXK2 FOXM1 FOXN2 FOXN3 FOXO1 FOXO3 FOXP1 FOXP2 FOXP4 FOXQ1 FUBP1 GABPA GABPB1 GATAD1 GATAD2A GLI3 GMEB1 GMEB2 GPBP1L1 GRHL1 GRHL3 GZF1 HBP1 HDX HES1 HES2 HES4 HES5 HES6 HES7 HIF1A HINFP HIVEP2 HMBOX1 HMG20B HMGA1 HMGA2 HMGB1 HMGB2 HMGXB3 HMGXB4 HOMEZ HOPX HOXA1 HOXA5 HOXA9 HOXB2 HOXC11 HSF2 ID1 ID2 ID3 ID4 IKZF2 IRF1 IRF2 IRF7 IRX1 IRX2 IRX4 IRX5 JAZF1 JDP2 JUN JUNB JUND KLF10 KLF11 KLF12 KLF13 KLF3 KLF4 KLF5 KLF6 KLF7 KLF8 KLF9 KRABD1 KRABD4 KRABD5 LMO4 MAF MAFB MAFF MAFG MAZ MEF2A MEF2D MEIS2 MIER1 MIER3 MITF MNT MSC MTERF1 MTERF3 MTF1 MXD1 MXD4 MXI1 MYBL1 MYBL2 MYC MYNN MZF1 NCOA1 NCOA2 NFATC3 NFE2L1 NFE2L2 NFE2L3 NFIA NFIB NFIC NFIL3 NFIX NFYA NFYB NFYC NHLH2 NKX3-1 NOTCH1 NPAT NR1D1 NR1D2 NR1H2 NR2F2 NSD2 NUFIP1 OVOL1 PBRM1 PBX3 PGBD1 PHTF2 PLAG1 PLAGL2 PMS1 POGK POU2F1 POU2F3 POU3F1 PPARA PPARD PRRX1 PURB RARA RARG RB1 RBAK RBL2 REL RELA RERE REST RFX2 RFX3 RFX5 RFXAP RLF RORA RUNX1 SATB1 SIX4 SIX5 SKI SKIL SLC2A4RG SMAD3 SMAD5 SMARCE1 SOX12 SOX15 SOX4 SOX6 SOX9 SP100 SP110 SP140L SP4 SP6 SREBF1 SREBF2 SRF SSRP1 STAT1 STAT2 STAT4 STAT5B STAT6 TAF1 TARDBP TBX3 TCF12 TCF3 TCF4 TEAD1 TEAD2 TEF TFAM TFAP2A TFAP2C TFCP2 TFCP2L1 TFDP1 TGIF1 THAP1 THRA TP53 TP63 TRPS1 TSC22D1 TSC22D2 TSC22D3 TSC22D4 TSHZ2 TSHZ3 TSNAX USF1 VDR VEZF1 WDHD1 WIZ XBP1 YBX1 YBX3 YY1 ZBED2 ZBED4 ZBED6 ZBTB1 ZBTB10 ZBTB11 ZBTB14 ZBTB16 ZBTB17 ZBTB18 ZBTB2 ZBTB21 ZBTB24 ZBTB25 ZBTB3 ZBTB34 ZBTB35 ZBTB4 ZBTB41 ZBTB43 ZBTB44 ZBTB47 ZBTB5 ZBTB6 ZBTB7A ZBTB7B ZBTB7C ZBTB8A ZEB1 ZFHX3 ZFP1 ZFP14 ZFP28 ZFP30 ZFP64 ZFP90 ZFP91 ZHX1 ZKSCAN1 ZKSCAN2 ZKSCAN3 ZKSCAN5 ZKSCAN7 ZKSCAN8 ZNF106 ZNF107 ZNF112 ZNF12 ZNF121 ZNF133 ZNF134 ZNF136 ZNF140 ZNF142 ZNF143 ZNF146 ZNF148 ZNF160 ZNF165 ZNF180 ZNF181 ZNF184 ZNF189 ZNF195 ZNF197 ZNF200 ZNF207 ZNF213 ZNF214 ZNF215 ZNF217 ZNF219 ZNF222 ZNF225 ZNF226 ZNF234 ZNF24 ZNF248 ZNF25 ZNF250 ZNF254 ZNF257 ZNF260 ZNF263 ZNF264 ZNF267 ZNF268 ZNF273 ZNF277 ZNF28 ZNF280D ZNF281 ZNF282 ZNF292 ZNF302 ZNF317 ZNF32 ZNF320 ZNF329 ZNF331 ZNF33A ZNF33B ZNF347 ZNF35 ZNF354A ZNF354B ZNF367 ZNF37A ZNF383 ZNF384 ZNF391 ZNF395 ZNF397 ZNF407 ZNF417 ZNF418 ZNF419 ZNF420 ZNF425 ZNF429 ZNF431 ZNF436 ZNF44 ZNF441 ZNF442 ZNF445 ZNF451 ZNF460 ZNF468 ZNF470 ZNF473 ZNF48 ZNF480 ZNF483 ZNF484 ZNF485 ZNF492 ZNF493 ZNF496 ZNF501 ZNF502 ZNF506 ZNF507 ZNF510 ZNF511 ZNF514 ZNF516 ZNF517 ZNF524 ZNF528 ZNF529 ZNF530 ZNF532 ZNF543 ZNF544 ZNF550 ZNF551 ZNF555 ZNF559 ZNF561 ZNF562 ZNF563 ZNF566 ZNF567 ZNF568 ZNF569 ZNF570 ZNF572 ZNF574 ZNF581 ZNF586 ZNF587B ZNF589 ZNF594 ZNF598 ZNF605 ZNF606 ZNF607 ZNF608 ZNF609 ZNF614 ZNF616 ZNF621 ZNF623 ZNF624 ZNF627 ZNF644 ZNF649 ZNF652 ZNF654 ZNF655 ZNF658 ZNF66 ZNF662 ZNF664 ZNF665 ZNF667 ZNF671 ZNF672 ZNF674 ZNF675 ZNF678 ZNF680 ZNF681 ZNF684 ZNF687 ZNF691 ZNF692 ZNF695 ZNF699 ZNF704 ZNF708 ZNF710 ZNF714 ZNF717 ZNF724 ZNF740 ZNF750 ZNF765 ZNF766 ZNF768 ZNF770 ZNF773 ZNF776 ZNF780A ZNF780B ZNF782 ZNF786 ZNF787 ZNF790 ZNF793 ZNF800 ZNF808 ZNF813 ZNF814 ZNF816 ZNF83 ZNF841 ZNF844 ZNF845 ZNF846 ZNF860 ZNF875 ZNF879 ZNF91 ZNF92 ZNF93 ZSCAN12 ZSCAN18 ZSCAN25 ZSCAN29 ZSCAN30 ZSCAN31 ZSCAN9 ZUP1 ZXDA
